Paper: PMC7519869
Source: Rummagene, which extracts columns of genes from supplementary tables. Genes are given as human symbols even where the study used another organism, and not in the table's order.

Column: cmar-12-8733.nxml--Primers
Caption: System using a SYBR Green Real-Time PCR Kit (Takara). The primers are listed in **Table 1**  Primer Sequences for RT-qPCRmiR-1236SLC9A1ME1KMT2CAPBB2ATG10RPL18PED10AFERPSMC4U6MFGE8SNORA21GAPDH
Genes (10): APBB2 ATG10 FER GAPDH KMT2C ME1 MFGE8 PSMC4 RPL18 SLC9A1
